Paper: PMC11849644
Source: Rummagene, which extracts columns of genes from supplementary tables. Genes are given as human symbols even where the study used another organism, and not in the table's order.

Column: mmc1.docx-1-Assay
Genes (357): ACOT13, ACVRL1, ADAM12, ADAM8, ADAM9, ADAMTSL2, ADGRE2, ADGRE5, AGRN, ALCAM, ANG, ANGPT1, ANGPTL1, ANGPTL3, AP3B1, APPL2, ARID3A, ATP6V1F, ATXN3, AXL, B3GNT7, BAG3, BAIAP2, BCL7A, BHMT2, BIRC2, BST1, BTN2A1, C4BPB, CA4, CASP4, CCER2, CCL15, CCL18, CCL20, CCL5, CCN3, CCN5, CD14, CD248, CD27, CD276, CD28, CD300C, CD4, CD55, CD59, CD74, CD80, CD83, CD93, CDC26, CDC27, CDC42BPB, CDCP1, CDH3, CEACAM6, CEBPB, CEP290, CEP350, CHLSN, CHRDL1, CILP, CKB, CLEC14A, CLEC4D, CLEC7A, CLIC5, CLSTN3, CNTN5, CNTNAP4, COL6A3, COLEC12, COMP, CORO6, CPAP, CPXM2, CRHBP, CRIM1, CSF1, CST3, CSTB, CTHRC1, CTRC, CTSS, CTSZ, CXCL11, CXCL16, CYB5R2, DDR1, DKKL1, DLK1, DLL1, DSC2, DUT, EDA2R, EDAR, EDIL3, EDN1, EFCAB14, EFEMP1, EFNA4, ENO2, ENPP6, EPB41L5, EPHA1, EPHA2, EPHB4, EPO, ERVV-1, FABP1, FABP3, FABP4, FAM171A2, FAM3C, FAS, FBLN2, FCAR, FCGR2A, FCGR3B, FCRL6, FGL1, FKBPL, FMR1, FNDC1, FNTA, FOLR1, FOLR2, FOXJ3, FSTL3, GAS6, GAST, GBP6, GDF15, GIP, GJA8, GLB1, GM2A, GPNMB, GRK5, HAVCR2, HDDC2, HEPACAM2, HLA-E, HNMT, HSP90B1, HSPB6, HYOU1, ICAM1, IFNGR1, IGFBP3, IGFBP4, IGFBP6, IGFBP7, IL10RB, IL15, IL15RA, IL17C, IL18BP, IL1RN, IL20RA, IL4R, IL6, ING1, INHBB, INHBC, IST1, ITGB6, ITGBL1, ITM2A, JCHAIN, KHDC3L, KIR2DL3, KLK11, KLK8, KRT14, KRT19, LAG3, LAMA1, LAYN, LBP, LCN2, LGALS3, LGALS4, LGALS9, LILRB4, LMNB2, LMOD1, LRCH4, LRP11, LRRC25, LTBP2, LTBR, LY6D, LY96, MAMDC2, MANSC1, MCTS1, MEGF10, MFAP3L, MFAP5, MMP12, MMP3, MMUT, MNAT1, MPRIP, MSMB, MSR1, MTPN, MTR, MYL3, NAP1L4, NBL1, NCR1, NCR3LG1, NDUFB7, NECTIN2, NECTIN4, NEFL, NEK7, NELL1, NMRK2, NOMO1, NOS1, NOTCH3, NPC2, NPDC1, NRCAM, NRP1, NRP2, OGA, OGN, OSCAR, OXT, PALLD, PALM, PALM2AKAP2, PAM, PAMR1, PCDHB15, PDCL2, PDGFC, PENK, PGM2, PI3, PIBF1, PIK3AP1, PIK3IP1, PILRA, PILRB, PLA2G2A, PLAUR, PLCB1, PLIN1, PLSCR3, PLXNB2, POSTN, PPP1CC, PRAP1, PRG2, PRKAR2A, PRRT3, PRSS22, PRSS8, PSMA1, PSTPIP2, PTN, PVR, RAB11FIP3, RARRES1, RARRES2, RBFOX3, RBM19, RCC1, REG1A, RELT, REN, RETN, RGMB, RNASE10, RNASET2, RNF149, S100P, SBSN, SCARB2, SCARF2, SCRG1, SEMA3F, SFTPA1, SFTPA2, SH3GLB2, SHISA5, SIGLEC1, SIL1, SIRPA, SIRPB1, SKAP1, SLAMF1, SMNDC1, SNU13, SORCS2, SPINT1, SPON1, SPON2, ST8SIA1, STAM, STXBP3, SUGP1, SUSD5, SYTL4, TAB2, TCN2, TFF1, TFF3, TGFA, TGFB2, TGFBR2, THAP12, THBD, THBS4, THRAP3, THY1, TINAGL1, TK1, TNFAIP2, TNFRSF10B, TNFRSF11A, TNFRSF11B, TNFRSF12A, TNFRSF1A, TNFRSF21, TNFRSF6B, TP53, TPBGL, TPMT, TPSD1, TREM2, TRIM25, TRIM40, TRIM58, TSPAN8, TXNDC15, TXNL1, TYRP1, ULBP2, UMOD, UNG, VASN, VCAM1, VEGFB, VEGFC, VSIG4, WASF3, WFDC2, WNT9A, YJU2, ZNF830

Column: mmc1.docx-2-Assay
Genes (355): AAMDC, ACOX1, ACP1, ACRV1, ACTN2, ADAMTS15, ADAMTS4, ADAMTSL4, ADCYAP1R1, AHSP, ALCAM, ALDH1A1, ALPI, ALPP, AMOT, ANGPT2, ANGPTL3, ANXA2, ANXA3, ANXA4, APLP1, APOM, ARHGEF10, ART3, ATXN2, AXIN1, B3GNT7, BABAM1, BACC1, BOLA1, BPIFB1, BPIFB2, C1QL2, C1QTNF5, C4BPB, CA3, CA6, CALB2, CALCA, CASC3, CASP2, CCL21, CCL23, CD200R1, CD22, CD40, CD70, CD80, CD99, CDC26, CDC27, CDC37, CDH17, CDK5RAP3, CEACAM16, CEACAM20, CEACAM8, CEBPA, CETN3, CHCHD10, CHIT1, CHLSN, CIRBP, CLEC4C, CLEC4D, CLNS1A, CNTN1, CNTN2, CNTN3, CORO6, CR2, CRELD2, CRH, CRLF1, CRNN, CRTAC1, CSF2, CSRP3, CST6, CTHRC1, CTSF, CWC15, CXCL16, CYTL1, DAG1, DBNL, DCTN6, DCXR, DDA1, DDX39A, DGKA, DGKZ, DLL4, DNAJC21, DNAJC6, DPP4, DPP6, DPT, DTNB, DUSP29, EDAR, EDDM3B, EFNB2, EGFLAM, EIF1AX, ELAC1, ENDOU, ENO1, ENO3, ENPP2, ENPP5, EPB41L5, EPCAM, EPHA1, EPO, ERBB3, ERC2, EREG, ERMAP, ESAM, ESPL1, F2R, F7, F9, FABP3, FABP4, FAM20A, FASLG, FBN2, FCAMR, FCER2, FCRL1, FETUB, FGF23, FGF6, FGF9, FGFBP1, FIS1, FLT4, FOS, FSHB, FYB1, GAD2, GAL, GGH, GHR, GLIPR1, GLP1R, GOPC, GORASP2, GOT1, GP2, GRN, HBZ, HDDC2, HIP1R, HNRNPK, HNRNPUL1, HS6ST1, HS6ST2, HSPA1A, HSPA2, HSPB6, IDI2, IGFBP3, IGFBP6, IL17F, IL2, IL25, IL2RG, IL3RA, INPP5J, INSL3, IST1, ITGA6, ITGB6, ITIH3, ITIH5, KLHL41, KLK12, KLK14, KLK3, KLRC1, LAG3, LAMB1, LBR, LCN2, LEFTY2, LEO1, LEP, LGALS3, LHPP, LILRB1, LMOD1, LPL, LPO, LRRC25, LRTM2, LTA, MAD1L1, MAPKAPK2, MB, MEPE, MET, METAP1D, MFAP3, MFAP4, MMP3, MMP7, MMP8, MNDA, MRPS16, MSMB, MSTN, MTIF3, MYBPC1, MYBPC2, MYL11, MYL3, MYOM2, MYOM3, NBN, NCR3LG1, NDUFS6, NEB, NECTIN2, NEK7, NELL2, NGF, NGRN, NHLRC3, NMNAT1, NMT1, NOS1, NPM1, NPPC, NPTX1, NPTX2, NSFL1C, NT5C3A, NTRK3, NUB1, NUDT2, NUDT5, OBP2B, OGA, OLFM4, OMD, OMG, OSM, PACS2, PADI2, PAG1, PAMR1, PARK7, PARP1, PCDH9, PCYT2, PDE1C, PDE4D, PI3, PKN3, PLA2G2A, PLAU, PLIN3, PLTP, POF1B, PPCDC, PPP1R12A, PPP2R5A, PRAP1, PRKAR1A, PRKAR2A, PROC, PROK1, PSMD1, PSMG3, PSPN, PTN, PTPRK, PTPRZ1, PZP, QDPR, RAB6A, RABGAP1L, RASSF2, RECK, RELT, REN, RGMB, ROBO1, RWDD1, S100A16, SAFB2, SART1, SCN3B, SEMA4C, SEPTIN8, SERPINA11, SERPINA12, SERPINB5, SERPINB6, SEZ6L, SLC13A1, SLC4A1, SLC51B, SMNDC1, SNAP23, SNAP29, SNCG, SNED1, SNRPB2, SPESP1, SPINT2, SPINT3, SPON1, SPRR3, SRPK2, SSC4D, ST8SIA1, SUGP1, SULT1A1, SUMF2, SV2A, TCN2, TEX101, TG, THBD, TIMM8A, TIMP4, TLR1, TMEM106A, TMPRSS11D, TNFRSF14, TNFRSF17, TNFSF13B, TRAF3, TREML1, TSHB, TSPAN1, TTN, TTR, TWF2, TXNDC5, UROD, VIM, VSIR, VTA1, WAS, WDR46, XCL1, XG, XPNPEP2, YJU2, ZBTB16
